Paper: PMC6917805
Source: Rummagene, which extracts columns of genes from supplementary tables. Genes are given as human symbols even where the study used another organism, and not in the table's order.

Column: 41467_2019_13549_MOESM4_ESM.xlsx-Imputed_SNPs-Unnamed_3
Caption: be female. To predict her hair, eye and skin colour we imputed genotypes for 4**1**  Supplementary Dataset 1
Genes (17): IRF4 SLC24A5 DEF8 ANKRD11 HERC2 ASIP SLC24A4 BNC2 RALY MC1R PIGU OCA2 SLC45A2 KITLG TYR TUBB3 TYRP1
